Paper: PMC12130573
Source: Rummagene, which extracts columns of genes from supplementary tables. Genes are given as human symbols even where the study used another organism, and not in the table's order.

Column: IMT2-4-e70033-s001.xlsx-S9-1-Table_S9-1_Differentially_expressed_genes_of_C1_BLCA_subcluster_before_and_after_treatment
Genes (1218): AAK1 ABCA1 ABCC3 ABHD12 ABHD2 ABI1 ACAA1 ACACA ACADVL ACAP2 ACIN1 ACOX1 ACOXL ACTB ACTG1 ACTN4 ACTR2 ADAM10 ADAR ADD3 ADGRF1 ADIRF ADK AFDN AFF1 AFMID AGR2 AHI1 AHNAK AHR AKAP13 AKAP9 AKR1C3 AKT1 AMD1 ANAPC11 ANAPC16 ANAPC5 ANK3 ANKHD1 ANKLE2 ANKRD11 ANKRD12 ANKRD13D ANKRD17 ANKRD37 ANKRD50 ANO6 ANP32B ANXA1 ANXA10 ANXA11 ANXA2 ANXA4 AOPEP AP1G2 APLP2 APRT AQP3 ARF1 ARFGEF1 ARHGAP32 ARHGEF10L ARID1A ARID1B ARID5B ARIH1 ARL15 ARL6IP1 ARL6IP4 ARPC1A ARPC3 ARRDC3 ASAH1 ASCC3 ASH1L ASPH ATF7IP ATF7IP2 ATP1A1 ATP2A2 ATP5F1B ATP5F1D ATP5F1E ATP5IF1 ATP5MC1 ATP5MC2 ATP5MC3 ATP5ME ATP5MF ATP5MG ATP5MJ ATP5MK ATP5PD ATP5PF ATP5PO ATP6V0C ATP6V0E1 ATP6V1G1 ATP8B1 ATRX ATXN1 ATXN2 AURKAIP1 AUTS2 B2M BACH1 BAG1 BAIAP2 BAZ1A BAZ2B BBLN BBX BCAP31 BCAS1 BCL6 BCLAF1 BDP1 BEX3 BHMT BICDL2 BIRC6 BLTP1 BLVRB BMPR2 BOD1L1 BRAF BRD2 BRD9 BRI3 BTBD16 BTBD9 BTF3 BTG1 BTG2 C11orf58 C12orf57 C19orf33 C19orf53 C1orf21 CALM2 CALR CAMK1D CAMTA1 CAND1 CANX CAPG CAPN8 CAPZA1 CARD11 CAST CBX3 CBX4 CCDC12 CCDC80 CCNI CCNL1 CCNL2 CCSER1 CCT3 CCT6A CCT8 CD151 CD24 CD2AP CD46 CD63 CD81 CD9 CD96 CDC37 CDC42 CDH1 CDK12 CDK13 CDKN1C CDKN2AIP CEBPD CELF1 CENPX CERS6 CERT1 CFDP1 CFL1 CFLAR CHCHD2 CHD2 CHD4 CHD6 CHD9 CHMP2A CHPT1 CIB1 CITED2 CKS2 CLASP1 CLDN4 CLIC1 CLIP1 CLK1 CLTA CLTC CMIP CMYA5 CNBP CNOT2 CNPY2 COBLL1 COMMD1 COMMD6 COP1 COPA COX14 COX4I1 COX5A COX5B COX6A1 COX6B1 COX6C COX7A2 COX7B COX7C COX8A COXFA4 CPM CROCC CSDE1 CSKMT CSNK1A1 CSRNP2 CST3 CSTB CTBP2 CTNNA1 CTNNB1 CTNND1 CTSH CXADR CYB5A CYCS CYP3A5 CYSTM1 DALRD3 DAP DAPK1 DAZAP2 DBI DDT DDX17 DDX21 DEK DGLUCY DGUOK DHRS2 DHX29 DHX36 DHX9 DNAJA1 DNAJA4 DNAJB1 DNAJB6 DNM2 DOCK8 DPP7 DPYD DSP DST DSTN DUOX2 DUSP1 DYNC1I2 DYNLL1 DYNLRB1 DYNLT1 DYRK1A EDF1 EEA1 EEF1A1 EEF1B2 EEF1D EEF1G EEF2 EFHD2 EFNA5 EGFR EGLN3 EGR1 EHBP1 EHBP1L1 EHF EHMT1 EIF1 EIF1AX EIF2S2 EIF3A EIF3E EIF3H EIF3K EIF4A1 EIF4A2 EIF4B EIF4G3 EIF5 ELF3 ELOB EML4 EMP2 ENAH ENO1 ENSA ENY2 EPB41 EPB41L1 EPC1 EPS8 EPS8L2 ERBB2 ERBB3 ERBIN ERC1 ERCC1 ERICH1 ERN1 ERRFI1 ETFB ETV6 EXOC4 EXOC6B EXT1 EZR F11R FABP5 FAF1 FAM13A FAM53C FARP1 FAT1 FAU FBLN1 FBP1 FBXL17 FBXO34 FBXW7 FGFR3 FHIT FNBP1L FNBP4 FNDC3B FOS FOSB FOXP1 FOXQ1 FRMD6 FRY FRYL FTH1 FTL FUS FXYD3 GABARAP GADD45B GADD45GIP1 GALNT1 GAPDH GATA3 GCC2 GCLC GCNT1 GDF15 GIPC1 GLS GNB1 GNB2 GNG5 GNGT1 GNL3 GOLGA8A GON4L GPATCH2 GPRC5A GPX4 GRHL2 GRN GSK3B GSTP1 GTF2A1 GTF2I GUK1 H1-2 H2AC11 H2AC6 H2AZ1 H2BC11 H2BC5 H3-3A H3-3B H3C12 H4C3 HEBP2 HECA HERC1 HERC2 HERC4 HERPUD1 HES1 HEXIM1 HINT1 HLA-A HLA-B HLA-C HLA-E HM13 HMGB1 HMGB2 HMGCS2 HMGN1 HMGN2 HNRNPA1 HNRNPA2B1 HNRNPA3 HNRNPAB HNRNPC HNRNPD HNRNPDL HNRNPF HNRNPH3 HNRNPK HNRNPL HNRNPM HNRNPR HNRNPU HOOK2 HOXB3 HP1BP3 HPGD HSBP1 HSP90AA1 HSP90AB1 HSP90B1 HSPA1A HSPA1B HSPA2 HSPA8 HSPA9 HSPB1 HSPD1 HSPE1 HSPH1 ICA1 ID2 ID4 IER2 IER3 IER5 IER5L IFI16 IFRD1 IGF1R IKZF2 IL1RAPL2 IMMP2L INSR INTS6 IRF1 ISG15 ITCH ITGA3 ITGA6 ITGB1 ITGB4 ITGB6 ITM2B ITPKC ITPR1 ITSN2 JAK1 JMJD1C JPT1 JTB JUNB JUND KANK1 KAT6B KAZN KDELR1 KDM4B KDM5B KDM6A KHDC4 KHDRBS1 KIAA1217 KLC1 KLF4 KLF5 KLF6 KLK2 KMT2B KMT2E KPNB1 KRT10 KRT13 KRT15 KRT17 KRT18 KRT19 KRT23 KRT7 KRTCAP2 KTN1 LAMA5 LAMTOR4 LAMTOR5 LARGE1 LGALS3 LIMCH1 LLGL2 LMAN1 LMNA LMO7 LPP LRBA LRMDA LRRFIP1 LSM7 LSR LTN1 LUC7L LUC7L3 LY6D LYPD6B LYZ MACF1 MACROD2 MAFA MAFB MAFF MAGI1 MAL2 MAML2 MAML3 MAP3K5 MAP4 MAP4K3 MAP7 MAPK10 MARCKS MARK3 MAST4 MAT2A MBD5 MBNL2 MBP MCC MCL1 MCTP2 MDK MDM2 MDM4 MECOM METAP2 MGST1 MGST3 MICOS10 MID1 MIF MINDY2 MKNK2 MLEC MORF4L1 MORF4L2 MRPL20 MRPL41 MRPL51 MRPL57 MRPS21 MT-ATP8 MT-CO1 MT-CO2 MT-CO3 MT-ND1 MT-ND2 MT-ND3 MT-ND4 MT-ND4L MTDH MYH14 MYH9 MYL12A MYL12B MYL6 MYLIP MYO1D MYO6 MYOF MZT2B N4BP1 N4BP2L2 NAALADL2 NACA NADSYN1 NAP1L1 NAP1L4 NBDY NBEAL1 NCOA1 NCOA2 NCOA3 NCOR1 NDUFA1 NDUFA11 NDUFA13 NDUFB10 NDUFB2 NDUFB4 NDUFB7 NDUFC2 NDUFS5 NDUFS6 NDUFV2 NDUFV3 NEDD4L NEDD8 NEMF NET1 NF1 NFAT5 NFE2L2 NFIA NFIB NFKBIA NFKBIZ NHSL1 NHSL3 NIPBL NKTR NME2 NMRK1 NMT1 NOP53 NPAS2 NPL NPM1 NQO1 NR2F2 NRDC NRIP1 NSA2 NSD3 NSRP1 NSUN6 NT5C NUCKS1 NUDC NXF1 OAT OAZ1 ODC1 ODF2L OFD1 OGT OST4 OXR1 OXSR1 P4HA1 P4HB PABPC1 PABPC4 PAK2 PAPOLA PARD3 PARK7 PARP14 PATJ PAWR PBRM1 PBX1 PCBD1 PCBP1 PCBP2 PCLO PCMTD1 PDCD5 PDCD6 PDE10A PDE4D PDIA3 PDXK PEBP1 PERP PET100 PFDN2 PFDN5 PFKL PFN1 PGRMC1 PHF14 PHGR1 PHIP PHLDA2 PIEZO1 PIK3R1 PKM PKN2 PKP4 PLBD1 PLCB1 PLCG2 PLEC PLK2 PLPP1 PLXNB1 PNISR PNN PNRC2 POF1B POLR1D POLR2A POLR2J3 POLR2L POMP PPARG PPDPF PPFIBP2 PPHLN1 PPIA PPIB PPIG PPP1R10 PPP1R13B PPP1R14B PPP1R15A PPP1R9A PPP2R2B PPP4R1 PPP4R3A PPP6R2 PPP6R3 PRDX1 PRDX2 PRDX5 PRKCA PRKDC PRMT1 PRMT2 PRP4K PRR13 PRRC2B PRRC2C PSAP PSCA PSMA2 PSMA7 PSMB1 PSMB3 PSMB4 PSMD4 PSMD8 PSME1 PSME4 PTGES3 PTGR1 PTK2 PTK6 PTMA PTP4A2 PTPN13 PTPN14 PTPN2 PTPRK PTPRM PTTG1IP PUM2 QKI R3HDM2 RAB11A RAB11FIP1 RAB1A RAB26 RAB2A RABGAP1L RABGEF1 RAC1 RACK1 RAD50 RAD51B RALBP1 RALGAPA1 RALGAPA2 RALY RAN RAP1B RARRES1 RASD1 RBBP4 RBIS RBM25 RBM39 RBM4 RBM47 RBM5 RBM6 RBM8A RBMS1 RBMX RBPMS RBX1 RC3H1 REL RER1 RERE REV1 RGL2 RGS16 RGS2 RHEB RHEX RHOA RHOB RHOT2 RIMS2 RIPK1 RND3 RNF19A RNMT RNPC3 ROMO1 RPL10 RPL10A RPL11 RPL12 RPL13 RPL13A RPL14 RPL15 RPL17 RPL18 RPL18A RPL19 RPL21 RPL22 RPL23 RPL23A RPL24 RPL26 RPL27 RPL27A RPL28 RPL29 RPL3 RPL30 RPL31 RPL32 RPL34 RPL35 RPL35A RPL36 RPL36A RPL36AL RPL37 RPL37A RPL38 RPL39 RPL4 RPL41 RPL5 RPL6 RPL7 RPL7A RPL8 RPL9 RPLP0 RPLP1 RPLP2 RPP21 RPS10 RPS11 RPS12 RPS13 RPS14 RPS15 RPS15A RPS16 RPS17 RPS18 RPS19 RPS2 RPS20 RPS21 RPS23 RPS24 RPS25 RPS26 RPS27 RPS27A RPS27L RPS28 RPS29 RPS3 RPS3A RPS4X RPS5 RPS6 RPS7 RPS8 RPS9 RPSA RRBP1 RSF1 RSRC1 RSRC2 RTN3 RTN4 RUNX1 RXRA S100A10 S100A11 S100A13 S100A4 S100A6 S100P SAE1 SAMD12 SAP18 SBF2 SCP2 SCPEP1 SDC1 SEC11A SEC61B SEC61G SECISBP2 SELENOH SELENOW SEM1 SEMA3C SEMA4B SENP6 SEPTIN7 SEPTIN9 SERBP1 SERF2 SERINC2 SERINC5 SERP1 SERPINE1 SESTD1 SET SETD5 SETX SF1 SF3B1 SF3B2 SFPQ SGK1 SH3BGRL3 SH3GLB2 SH3PXD2A SIPA1L1 SIRAL2 SIRT7 SIVA1 SKAP2 SKIL SKP1 SLC20A1 SLC23A2 SLC25A3 SLC25A37 SLC25A5 SLC25A6 SLC26A2 SLC38A2 SLC7A5 SLK SLTM SMAD3 SMARCA4 SMARCC1 SMARCE1 SMCHD1 SMG6 SMIM14 SMIM22 SMIM26 SMYD3 SNCG SNRNP70 SNRPD1 SNRPD2 SNRPE SNRPF SNRPG SNU13 SNX14 SOD1 SON SORCS2 SORL1 SOS1 SOX4 SP3 SPAG16 SPAG9 SPATS2L SPCS1 SPCS2 SPEN SPIDR SPINK1 SPINT2 SPIRE2 SPPL3 SPRED2 SPTAN1 SQSTM1 SRGAP1 SRI SRP14 SRPK2 SRRM1 SRRM2 SRSF1 SRSF10 SRSF11 SRSF2 SRSF3 SRSF4 SRSF5 SRSF7 SRSF9 SSB SSBP1 SSBP2 SSH3 SSR2 SSR4 STAG1 STAT6 STAU1 STEAP2 STK24 STK3 STK39 STMN1 STX16 SUB1 SUMO2 SUPT5H SVIL SYF2 SYNE2 SYT8 SYTL1 TACSTD2 TAF15 TAGLN2 TALDO1 TANC2 TAOK3 TASOR2 TAX1BP1 TBC1D5 TBCA TBCB TBL1XR1 TBX1 TBX3 TC2N TCEA1 TCEA3 TCEAL4 TCEAL9 TCF12 TCF7L2 TCIM TEAD1 TET3 TEX14 TFDP2 TGIF1 TGOLN2 THADA THRAP3 THRB TIPARP TJP1 TJP2 TLE4 TM9SF3 TMA7 TMBIM4 TMBIM6 TMCC1 TMED4 TMEM258 TMEM259 TMEM59 TMPRSS4 TMSB10 TMTC2 TNFAIP2 TNFRSF10D TNFSF10 TNNI2 TNRC18 TNRC6A TNRC6B TNS4 TOMM20 TOMM7 TP63 TPI1 TPM3 TPT1 TRA2A TRA2B TRAF4 TRAK1 TRAPPC5 TRIM24 TRIM28 TRIM56 TRIO TRIR TRMT112 TSC22D1 TSC22D2 TSHZ2 TSPO TSPYL2 TSTD1 TTLL3 TUBA1B TUBA1C TUBB TXN TXNIP UBA52 UBALD2 UBB UBC UBE2B UBE2D2 UBE2D3 UBE2E2 UBL5 UBR2 UBR5 UFC1 UGP2 UPF2 UPF3A UQCR10 UQCR11 UQCRB UQCRH UQCRQ URI1 USP15 USP53 VAMP8 VAPA VAV3 VCP VEZT VGLL4 VMP1 VPS13B VPS13C VPS37B VWA8 WASF2 WASHC1 WDR83OS WNK1 WSB1 WTAP XBP1 XPO1 XRN2 YAP1 YBX1 YBX3 YME1L1 YPEL3 YTHDC1 YWHAB YWHAE YWHAQ YWHAZ YY1 ZBTB20 ZC3HAV1 ZCCHC7 ZFAND3 ZFAND5 ZFAND6 ZFC3H1 ZFHX3 ZFP36 ZFP36L1 ZFP36L2 ZKSCAN1 ZMYM2 ZMYND8 ZNF207 ZNF217 ZNF292 ZNF552 ZNF608 ZNF626 ZNF638 ZNF704 ZNF721 ZNF83 ZNF846 ZNHIT1 ZRANB2
